Paper: PMC7692499 (part 8 of 14)
Gene lists read by software from the paper's tables and supplementary files (Rummagene). Names were converted to human gene symbols, whatever the organism studied; row order is not kept.

Column: 41598_2020_77777_MOESM1_ESM.xlsx-Supplementary_Table_3-Unnamed_502
Caption: The 20**1**  Supplementary tables
Genes (38): ID4, ABI1, PES1, SF3A3, STAM, F2RL1, HR, RICTOR, TP53, BIRC5, ATP6V1E1, HK2, PCNA, DLG5, PCLAF, RAD54L, EZH1, DTL, GNAI3, NLGN2, HMMR, PTPN6, CDKAL1, HDAC1, BCL2L2, SPRY4, VASP, TUBB, HDAC5, GCNT2, TYMS, L1CAM, CDCA2, POLR1D, SMC4, PPP1R8, EPB41, MRTO4

Column: 41598_2020_77777_MOESM1_ESM.xlsx-Supplementary_Table_3-Unnamed_503
Caption: The 20**1**  Supplementary tables
Genes (28): DST, ATP6V1H, TMEM97, H2AX, BMP2, PCLAF, ID4, HR, ITPK1, DBT, SLC25A28, NCOA7, SGMS1, FSTL1, CAPZB, GCNT2, ELOA, RER1, HDAC1, AURKA, PPP1R8, RAD54L, MAPK8IP2, GNAI3, EVI5, PLAT, PTPN6, NUMA1

Column: 41598_2020_77777_MOESM1_ESM.xlsx-Supplementary_Table_3-Unnamed_504
Caption: The 20**1**  Supplementary tables
Genes (48): PSENEN, CYCS, DTL, CDCA2, RBL1, ID4, EPB41, TMEM97, ABCD3, MRTO4, SMC4, TSPO, DBT, GOT1, DOP1A, KIF5C, NCOA7, MDH1, GNAI3, SGMS1, HYCC2, DLG5, MDK, BCL2L2, LCAT, NDUFB8, KIF3C, PSMB2, POLQ, TYMS, VASP, F2RL1, HMMR, TGFB1, IDI1, CCR1, SERTAD3, WDR37, MAPK9, TOP2A, UROS, ABI1, FGF13, XRCC2, RAD54L, HKDC1, L1CAM, FSTL1

Column: 41598_2020_77777_MOESM1_ESM.xlsx-Supplementary_Table_3-Unnamed_505
Caption: The 20**1**  Supplementary tables
Genes (28): GOT1, DLG4, TMEM97, TLE3, HDAC1, POLQ, MTF2, CCNB2, RBL1, ATRX, CAPZB, GABBR1, KIF3C, UBE2I, ABCD3, MAPK9, FSTL1, PES1, NCOA7, PTTG1, ITPK1, PCLAF, SGMS1, RAD54L, XRCC2, CYBB, AAAS, ETHE1

Column: 41598_2020_77777_MOESM1_ESM.xlsx-Supplementary_Table_3-Unnamed_506
Caption: The 20**1**  Supplementary tables
Genes (28): PSMB2, NCOA7, POLQ, CDKAL1, POLR1D, CYCS, E2F7, AURKA, DLG4, FSTL1, GABBR1, CCR1, GCNT2, TMEM97, PLAT, KCNIP2, GNAI3, DOCK9, PCLAF, ATP6V1E1, B4GALT2, HR, ID4, HDAC5, RAD54L, BUB3, NUMA1, ELOA

Column: 41598_2020_77777_MOESM1_ESM.xlsx-Supplementary_Table_3-Unnamed_507
Caption: The 20**1**  Supplementary tables
Genes (43): SF3A3, CAPZB, AURKA, FSTL1, PLAT, NFYC, DOCK9, GOT1, HR, RICTOR, ABI1, ID4, DBT, PTPN6, FGF13, SLC25A28, PES1, VASP, RIPK2, TYMS, POLR1D, ATP6V1H, DST, IGFBP2, PSMB2, SPRY4, ATP6V1E1, B4GALT2, RABEP1, H2AX, CCR1, BCL10, CDCA2, KIF3C, HK2, UROS, SRXN1, MOV10, TUBGCP2, BIRC5, HKDC1, PPP1R8, ITPK1

Column: 41598_2020_77777_MOESM1_ESM.xlsx-Supplementary_Table_3-Unnamed_508
Caption: The 20**1**  Supplementary tables
Genes (43): BUB3, TSPO, ELOA, PEF1, DBT, AAAS, HS3ST1, L1CAM, DOP1A, NCOA7, ABI1, WDR37, PLAT, NUMA1, NLGN2, ABCD3, PSMB2, HDAC1, SMOC1, EPB41, KIF5C, NEGR1, KIF3C, SPRY4, RICTOR, GOT1, YWHAB, CYCS, LCAT, RBL1, MOV10, SERTAD3, STAM, MDK, TYMS, ATP6V1E1, CDKAL1, HK2, SHC3, CDCA2, PLK1, ARHGDIG, HMMR

Column: 41598_2020_77777_MOESM1_ESM.xlsx-Supplementary_Table_3-Unnamed_509
Caption: The 20**1**  Supplementary tables
Genes (38): GNAI3, PLAT, CCNB2, KCNIP2, SMOC1, RAD54L, DTNB, ITPK1, SGMS1, CYCS, DLG4, GABBR1, CDCA2, UROS, NDUFB8, B4GALT2, SHC3, ATP6V1H, WASF2, CYBB, GUCY1A1, CAPZB, FGF13, AAAS, NFYC, HDAC5, PCNA, HDAC1, NEGR1, ELOA, CHI3L1, PES1, SRXN1, DOP1A, SF3A3, PCLAF, DLG5, PTPN6

Column: 41598_2020_77777_MOESM1_ESM.xlsx-Supplementary_Table_3-Unnamed_510
Caption: The 20**1**  Supplementary tables
Genes (28): B4GALT2, CYCS, NCOA7, NUMA1, MOV10, DBT, L1CAM, FSTL1, ITPK1, TMEM97, EVI5, CDKAL1, ABCD3, DOCK9, GNAI3, PTPN6, VASP, HR, DNAJC12, HKDC1, NDUFB8, PPP1R8, TLX1, RICTOR, PES1, ABI1, FGF13, PTTG1

Column: 41598_2020_77777_MOESM1_ESM.xlsx-Supplementary_Table_3-Unnamed_511
Caption: The 20**1**  Supplementary tables
Genes (38): L1CAM, PCLAF, ABCD3, BCL2L2, NDUFB8, POLQ, FSTL1, MRTO4, BCL10, NLGN2, AURKB, ATP6V1H, DST, RAD54L, IGFBP2, HS3ST1, NFYC, AAAS, DTNB, BUB3, GABBR1, ARHGDIG, TUBGCP2, PES1, PLAT, PPP1R8, AKR1A1, CCR1, RIPK2, CHI3L1, KCNIP2, CCNE1, E2F7, RRM2, HDAC1, HEY1, ATRX, NCOA7

Column: 41598_2020_77777_MOESM1_ESM.xlsx-Supplementary_Table_3-Unnamed_512
Caption: The 20**1**  Supplementary tables
Genes (43): SF3A3, DBT, FSTL1, NCSTN, RABEP1, MDK, CLP1, BUB3, KIF3C, RIPK2, MADD, POLQ, MTF2, ITPK1, WDR37, LCAT, PSMB2, CCR1, ABCD3, RICTOR, L1CAM, TYMS, ELOA, DOP1A, CYCS, GNAI3, AURKA, ATP6V1E1, KCNIP2, TSPO, SGMS1, E2F7, SERTAD3, SPRY4, CDCA2, HS3ST1, HDAC5, AAAS, CCNB2, NLGN2, DTNB, XRCC2, B4GALT2

Column: 41598_2020_77777_MOESM1_ESM.xlsx-Supplementary_Table_3-Unnamed_513
Caption: The 20**1**  Supplementary tables
Genes (38): B4GALT2, MTF2, BIRC5, TYRO3, ITPK1, GABBR1, FSTL1, TYMS, H2AX, CYBB, CCR1, ATP6V1H, AURKB, TLE3, TMEM97, DST, RER1, PPP1R8, PLAT, TP53, ELOA, DLG4, NLGN2, CDCA2, NUMA1, PCLAF, NEGR1, F2RL1, TAF12, PSMB2, MOV10, GCNT2, ATRX, UROS, AAAS, MDK, GOT1, SGMS1

Column: 41598_2020_77777_MOESM1_ESM.xlsx-Supplementary_Table_3-Unnamed_514
Caption: The 20**1**  Supplementary tables
Genes (33): TUBB, E2F7, MTF2, POLQ, SPRY4, DOCK9, MOV10, MADD, TLX1, ELOA, NOTCH2, TYMS, TUBGCP2, STAM, CDKAL1, MAPK9, GNAI3, ATP6V0A1, ATP6V1H, MAPK8IP2, GCNT2, AAAS, SF3A3, HR, HDAC1, TP53, SRXN1, SERTAD3, SGMS1, HKDC1, RICTOR, RAD54L, HMMR

Column: 41598_2020_77777_MOESM1_ESM.xlsx-Supplementary_Table_3-Unnamed_515
Caption: The 20**1**  Supplementary tables
Genes (28): NLGN2, TYMS, BCL10, SMOC1, XRCC2, DLG4, KIF5C, CAPZB, VASP, DBT, UBE2I, ATP6V1H, DLG5, STAM, GOT1, TLE3, FGF13, FSTL1, BMP2, HS3ST1, SERTAD3, PPP1R8, GNAI3, SF3A3, MRTO4, PCLAF, ABI1, TMEM97

Column: 41598_2020_77777_MOESM1_ESM.xlsx-Supplementary_Table_3-Unnamed_516
Caption: The 20**1**  Supplementary tables
Genes (28): ID4, PES1, TUBGCP2, GOT1, ATP6V1E1, NLGN2, TP53, POLR1D, TSPO, NEGR1, DBT, DTL, ABI1, CDCA2, BUB3, SF3A3, PPP1R8, NUMA1, FGF13, RIPK2, L1CAM, SMOC1, RICTOR, PSMB2, HS3ST1, VASP, ABCD3, CCR1

Column: 41598_2020_77777_MOESM1_ESM.xlsx-Supplementary_Table_3-Unnamed_517
Caption: The 20**1**  Supplementary tables
Genes (33): DOCK9, FSTL1, HYCC2, PLAT, DLG4, GUCY1A1, SERTAD3, NLGN2, DTL, XRCC2, DBT, TYMS, GNAI3, CCR1, RICTOR, YWHAB, NUMA1, GOT1, HK2, BCL2L2, BUB3, PPP1R8, PCLAF, VASP, PES1, B4GALT2, POLQ, SLC25A28, PLK1, FGF13, L1CAM, LCAT, MOV10

Column: 41598_2020_77777_MOESM1_ESM.xlsx-Supplementary_Table_3-Unnamed_518
Caption: The 20**1**  Supplementary tables
Genes (33): CDCA2, PCNA, PES1, RAD54L, HKDC1, SRXN1, WDR37, PLAT, MAPK9, CHI3L1, PLK1, MRTO4, RICTOR, PCLAF, FSTL1, BCL10, BUB3, DOCK9, FGF13, NEGR1, CAPZB, KCNIP2, ITPK1, NUMA1, TP53, STEAP3, RABEP1, NOTCH2, TGFB1, KIF5C, CDKAL1, IDI1, TLE3

Column: 41598_2020_77777_MOESM1_ESM.xlsx-Supplementary_Table_3-Unnamed_519
Caption: The 20**1**  Supplementary tables
Genes (48): CHI3L1, ARHGDIG, CHEK1, NUMA1, RIPK2, NFYC, EZH1, STAM, LCAT, ELOA, COL3A1, HDAC1, ABCD3, CYCS, DST, CLP1, RABEP1, BCL2L2, IGFBP2, WASF2, GCNT2, FGF13, ATP6V1E1, MDK, F2RL1, AKT2, POLQ, NOTCH2, GNAI3, AURKA, PLAT, MADD, TYMS, TP53, MRTO4, RICTOR, TUBGCP2, ID4, CDKAL1, PCLAF, PSMB2, NEGR1, VASP, CAPZB, GABBR1, PES1, MAPK8IP2, CDCA2

Column: 41598_2020_77777_MOESM1_ESM.xlsx-Supplementary_Table_3-Unnamed_520
Caption: The 20**1**  Supplementary tables
Genes (33): PES1, UROS, HDAC5, FSTL1, AAAS, ID4, POLQ, CDCA2, HR, MRTO4, DLG5, RIT1, NCOA7, ELOA, AKR1A1, DST, TYMS, TMEM97, DLG4, SPRY4, HDAC1, NEGR1, IGFBP2, NLGN2, DOCK9, PPP1R8, RER1, HKDC1, BUB3, ITPK1, DTL, TP53, GCNT2

Column: 41598_2020_77777_MOESM1_ESM.xlsx-Supplementary_Table_3-Unnamed_521
Caption: The 20**1**  Supplementary tables
Genes (43): PLAT, GABBR1, YWHAB, NCOA7, HR, MTF2, DOP1A, DOCK9, PSMB2, WDR37, RBP1, AAAS, ATP6V1E1, CAPZB, GNAI3, CYCS, ATRX, KIF3C, L1CAM, CDKAL1, HDAC1, RAD54L, CDC25C, XRCC2, AURKA, KCNIP2, IDI1, TMEM97, SRXN1, FGF13, POLQ, GCNT2, IGFBP2, SGMS1, ABI1, CDCA2, TUBGCP2, HDAC5, POLR1D, NEGR1, NEK2, E2F7, DBT

Column: 41598_2020_77777_MOESM1_ESM.xlsx-Supplementary_Table_3-Unnamed_522
Caption: The 20**1**  Supplementary tables
Genes (33): GNAI3, HEY1, SRXN1, PPP1R8, CAPZB, BUB3, RER1, ITPK1, TUBGCP2, TP53, FGF13, SGMS1, PCLAF, L1CAM, MAPK9, SHC3, DBT, B4GALT2, CDKAL1, IGFBP2, NUMA1, MDK, EPB41, DST, FSTL1, ID4, GCNT2, BCL2L2, CHI3L1, KIF5C, TYMS, MRTO4, HDAC1

Column: 41598_2020_77777_MOESM1_ESM.xlsx-Supplementary_Table_3-Unnamed_523
Caption: The 20**1**  Supplementary tables
Genes (33): HDAC5, CDCA2, BCL2L2, ARHGDIG, TUBGCP2, RICTOR, SMOC1, FGF13, TMEM97, ITPK1, EPB41, DTL, TUBB, NDUFB8, HDAC1, GOT1, SERTAD3, ABCD3, PCLAF, CLP1, DOCK9, UBE2I, GABBR1, LCAT, CYCS, BCL10, TYMS, MRTO4, VASP, AKR1A1, HR, B4GALT2, IDI1

Column: 41598_2020_77777_MOESM1_ESM.xlsx-Supplementary_Table_3-Unnamed_524
Caption: The 20**1**  Supplementary tables
Genes (28): STAM, SLC25A28, HDAC1, TMEM97, EZH1, NUMA1, ABCD3, ID4, ITPK1, ATP6V1H, NCOA7, L1CAM, GCNT2, KCNIP2, DLG4, PSMB2, PCLAF, BMP2, AKR1A1, CDCA2, B4GALT2, PEF1, RABEP1, RER1, FGF13, HKDC1, ELOA, HR

Column: 41598_2020_77777_MOESM1_ESM.xlsx-Supplementary_Table_3-Unnamed_525
Caption: The 20**1**  Supplementary tables
Genes (33): AAAS, CCR1, DST, RAD54L, HK2, CDC6, HDAC1, TUBGCP2, B4GALT2, CAPZB, CDCA2, DOCK9, FGF13, RER1, STAM, PES1, TYMS, TP53, SERTAD3, ATP6V1E1, CYCS, ID4, PLAT, MRTO4, VASP, SF3A3, ABI1, FSTL1, EPB41, HDAC5, DTNB, BUB3, ATP6V1H

Column: 41598_2020_77777_MOESM1_ESM.xlsx-Supplementary_Table_3-Unnamed_526
Caption: The 20**1**  Supplementary tables
Genes (33): EPB41, ATRX, SF3A3, SERTAD3, HDAC5, TUBGCP2, CAPZB, RER1, UBE2I, B4GALT2, FGF13, BCL10, VASP, DST, PPP1R8, SRXN1, SERBP1, KIF5C, GOT1, TYMS, AAAS, ATP6V1E1, DLG4, SMOC1, DOCK9, YWHAB, ABI1, FSTL1, PCNA, IGFBP2, PCLAF, MOV10, HDAC1

Column: 41598_2020_77777_MOESM1_ESM.xlsx-Supplementary_Table_3-Unnamed_527
Caption: The 20**1**  Supplementary tables
Genes (53): UROS, DTL, HKDC1, PEF1, PCNA, CYBB, SMC4, HK2, ABI1, CENPA, CAPZB, TP53, ATRX, GNAI3, NCOA7, GCNT2, XRCC2, AKR1A1, WDR37, UBE2I, POLQ, DLG5, NOTCH2, MRTO4, CHEK1, L1CAM, STAM, ABCB9, NFYC, HDAC1, HEY1, SRXN1, AAAS, DOCK9, DLG4, PLK1, SERTAD3, ITPK1, NLGN2, SLC25A28, VASP, GABBR1, NUMA1, ETHE1, SCP2, BCL2L2, IGFBP2, ATP6V1H, CYCS, ELOA, ARHGDIG, ID4, RIT1

Column: 41598_2020_77777_MOESM1_ESM.xlsx-Supplementary_Table_3-Unnamed_528
Caption: The 20**1**  Supplementary tables
Genes (43): DBT, ATP6V1E1, LCAT, TMEM97, PCNA, HDAC1, SF3A3, DAP, DTNB, ATRX, KCNIP2, SGMS1, ATP6V0A1, NLGN2, DLG5, SLC25A28, CCR1, MRTO4, DOCK9, NFYC, SRXN1, FSTL1, RIPK2, RICTOR, FGF13, E2F7, CAPZB, KIF3C, DTL, SPRY4, ITPK1, F2RL1, L1CAM, TP53, RAD54L, HK2, ATP6V1H, CHEK1, CCNB2, MAPK8IP2, DST, PES1, CDCA2

Column: 41598_2020_77777_MOESM1_ESM.xlsx-Supplementary_Table_3-Unnamed_529
Caption: The 20**1**  Supplementary tables
Genes (33): RBL1, AAAS, CDCA2, E2F7, PTPN6, NDUFB8, BCL2L2, PCLAF, HK2, ABCD3, L1CAM, DNAJC12, NEGR1, PES1, BUB3, ARHGDIG, DOCK9, TMEM97, MOV10, LCAT, SGMS1, PPP1R8, SERTAD3, PSMB2, KIF3C, TYMS, GABBR1, SRXN1, IGFBP2, GNAI3, VASP, ATP6V1E1, RAD54L

Column: 41598_2020_77777_MOESM1_ESM.xlsx-Supplementary_Table_3-Unnamed_530
Caption: The 20**1**  Supplementary tables
Genes (33): FGF13, RICTOR, PES1, KCNIP2, SF3A3, NDUFB8, CYCS, NCSTN, POLR1D, UROS, DTL, ITPK1, ATRX, ABCD3, TMEM97, SLC25A28, UBE2I, ETHE1, CAPZB, ATP6V1E1, ELOA, DBT, KIF3C, TYRO3, TP53, CCR1, VASP, SERTAD3, XRCC2, ATP6V0A1, RAD54L, CDCA2, GOT1

Column: 41598_2020_77777_MOESM1_ESM.xlsx-Supplementary_Table_3-Unnamed_531
Caption: The 20**1**  Supplementary tables
Genes (38): GABBR1, SF3A3, SERBP1, HDAC5, CCR1, DLG4, HK2, PCNA, VASP, HS3ST1, ABCD3, GOT1, SDC1, RABEP1, TYMS, L1CAM, RIPK2, DTL, POLQ, WASF2, CHI3L1, SNAP91, NCOA7, PLAT, UROS, PCLAF, BUB3, HKDC1, SLC25A28, TYRO3, SHC3, CYCS, PES1, UBE2I, BMP2, RER1, HEY1, CAPZB

Column: 41598_2020_77777_MOESM1_ESM.xlsx-Supplementary_Table_3-Unnamed_532
Caption: The 20**1**  Supplementary tables
Genes (33): NCOA7, PLK1, PPP1R8, CYBB, PCNA, ABCD3, VASP, CAPZB, TGFB1, DST, PLAT, FGF13, CDCA2, RICTOR, KCNIP2, LCAT, SERTAD3, NUMA1, GOT1, BUB3, ATP6V1E1, PCLAF, HR, ATRX, DTNB, RAD54L, ARHGDIG, DBT, SLC25A28, POLR1D, E2F7, MDK, SF3A3

Column: 41598_2020_77777_MOESM1_ESM.xlsx-Supplementary_Table_3-Unnamed_533
Caption: The 20**1**  Supplementary tables
Genes (43): E2F7, CDCA2, PCLAF, CYCS, ITPK1, UROS, TSPO, GABBR1, DLG4, NDUFB8, ARHGDIG, HYCC2, RABEP1, STEAP3, TLX1, KIF5C, AAAS, SLC25A28, POLQ, SPRY4, PTPN6, RICTOR, ID4, CDKAL1, WASF2, GNAI3, SMOC1, NCSTN, RER1, CLP1, TP53, DOP1A, F2RL1, HDAC1, MOV10, DOCK9, HS3ST1, B4GALT2, GOT1, NEGR1, NFYC, PSENEN, ELOA

Column: 41598_2020_77777_MOESM1_ESM.xlsx-Supplementary_Table_3-Unnamed_534
Caption: The 20**1**  Supplementary tables
Genes (33): DLG5, ABI1, DLG4, SRXN1, STAM, FGF13, NLGN2, CHI3L1, RICTOR, HDAC1, CDCA2, BCL2L2, IDI1, ATRX, GOT1, RER1, FSTL1, POLQ, GNAI3, PCLAF, HDAC5, TMEM97, PLAT, SERTAD3, CDKAL1, HKDC1, PES1, PLK1, BUB3, HR, NOTCH2, SCP2, VASP

Column: 41598_2020_77777_MOESM1_ESM.xlsx-Supplementary_Table_3-Unnamed_535
Caption: The 20**1**  Supplementary tables
Genes (38): DOCK9, NEGR1, ATP6V1H, IGFBP2, ARHGDIG, GOT1, CCR1, F2RL1, HDAC1, CAPZB, BUB3, VASP, EVI5, HYCC2, ELOA, TYMS, ABCD3, MTF2, GABBR1, H2AX, RRM2, PLAT, SERTAD3, ATP6V1E1, GNAI3, HS3ST1, GCNT2, YWHAB, BMP2, DLG4, NUMA1, AURKA, MOV10, PES1, MAPK8IP2, PCLAF, RAD54L, AURKB

Column: 41598_2020_77777_MOESM1_ESM.xlsx-Supplementary_Table_3-Unnamed_536
Caption: The 20**1**  Supplementary tables
Genes (43): NLGN2, SRXN1, FGF13, CDCA2, HKDC1, KIF5C, B4GALT2, FSTL1, SGMS1, NCSTN, IDI1, PPP1R8, L1CAM, YWHAB, RIPK2, E2F7, RBP1, TLX1, EZH1, VASP, TGFB1, ID4, MRTO4, NCOA7, SERBP1, ITPK1, PSMB2, CYBB, KIF1B, BUB3, DLG4, PEF1, CYCS, ABCD3, WDR37, ASPM, BMP2, CCR1, TOP2A, POLR1D, XRCC2, ATP6V1E1, KCNIP2

Column: 41598_2020_77777_MOESM1_ESM.xlsx-Supplementary_Table_3-Unnamed_537
Caption: The 20**1**  Supplementary tables
Genes (33): DOCK9, NUMA1, AURKB, SLC25A28, NCOA7, PPP1R8, XRCC2, PLAT, MRTO4, TLX1, HR, ATP6V1E1, SRXN1, TMEM97, NEGR1, HDAC1, KIF3C, COL3A1, GABBR1, DLG4, PCLAF, GNAI3, FGF13, EPB41, TGFB1, POLQ, AURKA, PES1, CDCA2, MDK, HKDC1, NDUFB8, UROS

Column: 41598_2020_77777_MOESM1_ESM.xlsx-Supplementary_Table_3-Unnamed_538
Caption: The 20**1**  Supplementary tables
Genes (33): RICTOR, GNAI3, CDCA2, B4GALT2, TYMS, HK2, MOV10, TUBGCP2, EVI5, SMOC1, DST, XRCC2, SRXN1, PSENEN, SLC25A28, SERTAD3, ID4, BUB3, PLK1, PLAT, VASP, KIF3C, CCR1, DBT, SF3A3, EPB41, HR, PES1, GABBR1, NCOA7, ITPK1, CYCS, KCNIP2

Column: 41598_2020_77777_MOESM1_ESM.xlsx-Supplementary_Table_3-Unnamed_539
Caption: The 20**1**  Supplementary tables
Genes (33): ABCD3, ITPK1, CAPZB, ATP6V1E1, VASP, MRTO4, AAAS, NLGN2, HK2, WDR37, ID4, MTF2, IGFBP2, FGF13, KIF3C, ELOA, TP53, EZH1, HS3ST1, PPP1R8, DBT, FSTL1, SLC25A28, PLAT, GOT1, CHI3L1, BMP2, NUMA1, CDKAL1, KIF5C, AURKA, CDCA2, L1CAM

Column: 41598_2020_77777_MOESM1_ESM.xlsx-Supplementary_Table_3-Unnamed_540
Caption: The 20**1**  Supplementary tables
Genes (43): AKR1A1, NEGR1, ATP6V0A1, RABEP1, CHI3L1, DOCK9, DST, CLP1, CDCA2, RICTOR, PCLAF, NDUFB8, KCNIP2, LCAT, XRCC2, WASF2, COL3A1, CYBB, CHEK1, CYCS, FGF13, AAAS, POLQ, NCOA7, MTF2, TUBGCP2, RIPK2, PCNA, SMOC1, MAPK8IP2, B4GALT2, ABCD3, RAD54L, HR, HDAC1, RBL1, MDK, PSMB2, GABBR1, ABI1, DBT, RRM2, ATRX

Column: 41598_2020_77777_MOESM1_ESM.xlsx-Supplementary_Table_3-Unnamed_541
Caption: The 20**1**  Supplementary tables
Genes (58): SPRY4, HOPX, HDAC5, AAAS, HS3ST1, DOP1A, RBL1, F2RL1, CLP1, TYMS, RABEP1, SMOC1, HYCC2, WDR37, HDAC1, PES1, ABCB9, B4GALT2, TUBB, HR, SF3A3, ITPK1, MDK, POSTN, TGFB1, PLK1, KIF3C, MTF2, TLX1, GNAI3, ATP6V1E1, POLQ, RER1, MAPK8IP2, PCLAF, ABI1, TMEM97, CDKAL1, GOT1, L1CAM, CDCA2, CYCS, LCAT, RAD54L, SLC25A28, DTL, DOCK9, WASF2, BCL2L2, CCNB2, NEK2, STAM, SGMS1, ARHGDIG, BCL10, PSMB2, CYBB, FSTL1

Column: 41598_2020_77777_MOESM1_ESM.xlsx-Supplementary_Table_3-Unnamed_542
Caption: The 20**1**  Supplementary tables
Genes (43): PLAT, SGMS1, AAAS, MTF2, ATP6V1E1, POLQ, STAM, PCLAF, TMEM97, GABBR1, UROS, SF3A3, GNAI3, SNAP91, GCNT2, TAF12, HS3ST1, BCL10, FSTL1, MRTO4, ELOA, BUB3, CLP1, RAD54L, NDUFB8, SPRY4, BCL2L2, SHC3, HKDC1, DLG4, NCOA7, CDKAL1, SERTAD3, RBL1, NCSTN, NEGR1, SLC25A28, DOCK9, ITPK1, HDAC5, PSMB2, AURKA, PTPN6

Column: 41598_2020_77777_MOESM1_ESM.xlsx-Supplementary_Table_3-Unnamed_543
Caption: The 20**1**  Supplementary tables
Genes (38): POLR1D, TMEM97, BCL2L2, TP53, MOV10, GNAI3, SHC3, E2F7, SNAP91, DOCK9, F2RL1, ITPK1, ATRX, SGMS1, DBT, DLG4, NDUFB8, HDAC5, AKR1A1, H2AX, PTPN6, CAPZB, UROS, HKDC1, SLC25A28, HDAC1, MDK, BCL10, SMOC1, NLGN2, CYCS, ID4, VASP, NCSTN, KCNIP2, IDI1, FGF13, ATP6V1H

Column: 41598_2020_77777_MOESM1_ESM.xlsx-Supplementary_Table_3-Unnamed_544
Caption: The 20**1**  Supplementary tables
Genes (33): ID4, PES1, TUBB, VASP, GNAI3, FSTL1, DBT, RBL1, ABI1, STAM, CYCS, SF3A3, NUMA1, IGFBP2, F2RL1, SMOC1, CCR1, TMEM97, B4GALT2, SERTAD3, GOT1, GABBR1, TYMS, HYCC2, AKR1A1, NLGN2, NCOA7, ABCD3, DLG5, CDKAL1, MAPK8IP2, ELOA, OAT

Column: 41598_2020_77777_MOESM1_ESM.xlsx-Supplementary_Table_3-Unnamed_545
Caption: The 20**1**  Supplementary tables
Genes (28): CYBB, HR, DBT, ELOA, PTTG1, PES1, B4GALT2, CENPA, DOCK9, CYCS, VASP, IGFBP2, GABBR1, NLGN2, TMEM97, L1CAM, DLG5, DTL, TSPO, UBE2I, ARHGDIG, DOP1A, ATP6V1E1, ID4, CCNB2, GOT1, ABCD3, POLQ

Column: 41598_2020_77777_MOESM1_ESM.xlsx-Supplementary_Table_3-Unnamed_546
Caption: The 20**1**  Supplementary tables
Genes (48): NDUFB8, HDAC5, ATP6V1E1, CYCS, MRTO4, MAPK9, TMEM97, TYRO3, SERTAD3, PLAT, FGF13, RIPK2, CLP1, YWHAB, NLGN2, RICTOR, POLR1D, DLG4, HK2, SF3A3, TYMS, IDI1, GUCY1A1, CDC6, SLC25A28, B4GALT2, L1CAM, STEAP3, RABEP1, RIT1, CAPZB, SGMS1, FSTL1, SERBP1, PPP1R8, IGFBP2, TP53, KCNIP2, RBL1, SHC3, NOTCH2, BCL2L2, GABBR1, RAD54L, RBP1, CYBB, BCL10, HEY1

Column: 41598_2020_77777_MOESM1_ESM.xlsx-Supplementary_Table_3-Unnamed_547
Caption: The 20**1**  Supplementary tables
Genes (48): IGFBP2, YWHAB, DBT, CCR1, RIT1, NUMA1, CDCA2, BMP2, NEGR1, GOT1, MOV10, NLGN2, GCNT2, FGF13, STAM, PCNA, RIPK2, COL3A1, PSMB2, CDKAL1, RABEP1, ELOA, POLR1D, AAAS, RICTOR, ABCD3, L1CAM, TOP2A, BCL2L2, RAD54L, ARHGDIG, WDR37, CYBB, DLG4, HR, HS3ST1, PPP1R8, DLG5, MRTO4, SRXN1, CDC6, ABI1, ID4, RBL1, LCAT, DTL, RBP1, ATP6V1E1

Column: 41598_2020_77777_MOESM1_ESM.xlsx-Supplementary_Table_3-Unnamed_548
Caption: The 20**1**  Supplementary tables
Genes (28): ATP6V1E1, HYCC2, RBP1, ELOA, PEF1, PLAT, F2RL1, SMOC1, ABI1, RAD54L, CDCA2, SGMS1, RABEP1, HK2, GOT1, KCNIP2, PCLAF, PES1, TMEM97, ABCB9, AAAS, CDKAL1, XRCC2, FGF13, L1CAM, PTTG1, IGFBP2, PCNA

Column: 41598_2020_77777_MOESM1_ESM.xlsx-Supplementary_Table_3-Unnamed_549
Caption: The 20**1**  Supplementary tables
Genes (28): B4GALT2, ABCD3, CDCA2, KCNIP2, TP53, KIF18A, RAD54L, PLK1, TYMS, NCOA7, ELOA, DBT, HKDC1, ABI1, TGFB1, SF3A3, GOT1, FGF13, KIF3C, STAM, SRXN1, SLC25A28, SMOC1, YWHAB, CDKAL1, GNAI3, ATP6V1E1, IGFBP2

Column: 41598_2020_77777_MOESM1_ESM.xlsx-Supplementary_Table_3-Unnamed_550
Caption: The 20**1**  Supplementary tables
Genes (38): ATP6V1H, CDCA2, YWHAB, PPP1R8, UROS, ELOA, PES1, VASP, B4GALT2, CCNB2, TMEM97, CYBB, TAF12, PTPN6, CLP1, HKDC1, ABCD3, BUB3, ID4, PLAT, SGMS1, ABCB9, MAPK8IP2, DST, GNAI3, NEGR1, NCOA7, NFYC, GABBR1, POLQ, BCL10, POSTN, DOCK9, RAD54L, HDAC1, HR, DLG4, HDAC5

Column: 41598_2020_77777_MOESM1_ESM.xlsx-Supplementary_Table_3-Unnamed_551
Caption: The 20**1**  Supplementary tables
Genes (33): NCOA7, FGF13, PSMB2, PPP1R8, TMEM97, BUB3, NUMA1, VASP, GOT1, UROS, CDCA2, EPB41, CAPZB, SGMS1, BCL2L2, AKR1A1, IGFBP2, NDUFB8, GABBR1, TYMS, CCR1, DBT, AAAS, MAPK8IP2, RICTOR, SERTAD3, DOCK9, CYCS, GNAI3, UBE2I, PES1, FSTL1, ATP6V1E1

Column: 41598_2020_77777_MOESM1_ESM.xlsx-Supplementary_Table_3-Unnamed_552
Caption: The 20**1**  Supplementary tables
Genes (38): CAPZB, CDCA2, UBE2I, ATRX, VASP, KIF3C, SLC25A28, DOCK9, TSPO, LCAT, SRXN1, CLP1, PTPN6, GNAI3, SGMS1, TMEM97, ATP6V1E1, CYCS, AAAS, ETHE1, GABBR1, TYMS, SMC4, MOV10, BCL2L2, ABI1, EPB41, SMOC1, UROS, ABCB9, ITPK1, GOT1, AKT2, PLAT, PCLAF, FGF13, KIF5C, HDAC1

Column: 41598_2020_77777_MOESM1_ESM.xlsx-Supplementary_Table_3-Unnamed_553
Caption: The 20**1**  Supplementary tables
Genes (38): RICTOR, MAPK8IP2, AAAS, STAM, GOT1, CHI3L1, NUMA1, HDAC1, IGFBP2, IDI1, CDCA2, SRXN1, CYCS, MRTO4, DOCK9, F2RL1, DST, TAF12, EPB41, ATRX, ELOA, NOTCH2, NEGR1, PLAT, CCR1, NLGN2, TMEM97, L1CAM, FSTL1, TP53, NDUFB8, EZH1, UROS, DTNB, RAD54L, CDC25C, BUB3, BCL2L2

Column: 41598_2020_77777_MOESM1_ESM.xlsx-Supplementary_Table_3-Unnamed_554
Caption: The 20**1**  Supplementary tables
Genes (28): EPB41, B4GALT2, CDKAL1, VASP, TP53, BUB3, BCL10, RER1, CYCS, ABCD3, UROS, NCOA7, SF3A3, GABBR1, TAF12, CCR1, IGFBP2, SMOC1, L1CAM, NCSTN, RICTOR, NDUFB8, SERTAD3, GNAI3, BCL2L2, ABI1, STAM, HDAC1

Column: 41598_2020_77777_MOESM1_ESM.xlsx-Supplementary_Table_3-Unnamed_555
Caption: The 20**1**  Supplementary tables
Genes (33): SRXN1, SLC25A28, KCNIP2, CHI3L1, L1CAM, TLX1, GOT1, SGMS1, CAPZB, B4GALT2, ATP6V1H, MRTO4, CLP1, NLGN2, KIF5C, IGFBP2, TMEM97, BIRC5, BCL2L2, SMOC1, ID4, DOCK9, AAAS, NUMA1, RAD54L, AURKB, PCLAF, ATP6V1E1, CDCA2, HKDC1, PLAT, SF3A3, ABCB9

Column: 41598_2020_77777_MOESM1_ESM.xlsx-Supplementary_Table_3-Unnamed_556
Caption: The 20**1**  Supplementary tables
Genes (53): ABCD3, HKDC1, NLGN2, PCLAF, POLR1D, HS3ST1, HDAC1, VASP, PLK1, ATP6V1H, RBL1, NDUFB8, TLX1, RBP1, ATP6V1E1, PLAT, SNAP91, TYRO3, BUB3, SERTAD3, GTSE1, RIPK2, L1CAM, STAM, LCAT, SMOC1, PES1, POLQ, SGMS1, NFYC, COL3A1, E2F7, MOV10, CAPZB, HK2, RAD54L, CCR1, MTF2, UBE2I, ABCB9, DLG4, WASF2, MAPK9, YWHAB, CDKAL1, DBT, GNAI3, DST, HYCC2, TYMS, IGFBP2, EVI5, SDC1

Column: 41598_2020_77777_MOESM1_ESM.xlsx-Supplementary_Table_3-Unnamed_557
Caption: The 20**1**  Supplementary tables
Genes (28): CDCA2, DLG4, AAAS, MRTO4, VASP, ABI1, TMEM97, PPP1R8, DST, PCLAF, ATRX, HDAC1, POLQ, SRXN1, SGMS1, B4GALT2, XRCC2, CLP1, TYRO3, RBL1, HKDC1, NOTCH2, SNAP91, BCL2L2, NUMA1, RAD54L, CYCS, BCL10

Column: 41598_2020_77777_MOESM1_ESM.xlsx-Supplementary_Table_3-Unnamed_558
Caption: The 20**1**  Supplementary tables
Genes (38): TP53, FGF13, TYRO3, CAPZB, NEGR1, ABI1, PES1, SRXN1, ETHE1, DBT, POLQ, DOCK9, GNAI3, ABCD3, HS3ST1, BCL2L2, BUB3, NUMA1, IGFBP2, CDKAL1, DLG5, EPB41, SMOC1, RICTOR, CDCA2, SF3A3, SLC25A28, GABBR1, L1CAM, CCR1, PCLAF, HDAC1, CHI3L1, TSPO, MOV10, UROS, PCNA, ITPK1

Column: 41598_2020_77777_MOESM1_ESM.xlsx-Supplementary_Table_3-Unnamed_559
Caption: The 20**1**  Supplementary tables
Genes (33): LCAT, L1CAM, AAAS, FGF13, FSTL1, MAPK8IP2, TLE3, ARHGDIG, DLG5, ABI1, ETHE1, PPP1R8, BUB3, SF3A3, GOT1, NUMA1, RICTOR, PCLAF, CYCS, UBE2I, WDR37, BCL2L2, NLGN2, NCOA7, RIPK2, SMOC1, AKR1A1, PSMB2, DBT, GNAI3, RER1, EVI5, HS3ST1

Column: 41598_2020_77777_MOESM1_ESM.xlsx-Supplementary_Table_3-Unnamed_560
Caption: The 20**1**  Supplementary tables
Genes (43): ABI1, ITPK1, CDKAL1, PES1, SDC1, SERTAD3, PEF1, NLGN2, GNAI3, HKDC1, ELOA, WASF2, KIF5C, RABEP1, BCL2L2, ETHE1, RER1, EPB41, BUB3, CAPZB, CHI3L1, DLG4, AAAS, CDCA2, NUMA1, CCR1, GOT1, CCNB2, RAD54L, SLC25A28, STAM, DOP1A, TMEM97, ATP6V1E1, HK2, CDC6, HDAC1, TSPO, TYMS, AKR1A1, IGFBP2, L1CAM, SPRY4

Column: 41598_2020_77777_MOESM1_ESM.xlsx-Supplementary_Table_3-Unnamed_561
Caption: The 20**1**  Supplementary tables
Genes (43): YWHAB, MTF2, PTPN6, E2F7, DOCK9, TMEM97, SMC4, AAAS, B4GALT2, MRTO4, NUMA1, DTL, NEGR1, MAPK9, FGF13, DLG4, KCNIP2, SCP2, TPX2, HDAC1, TYMS, EVI5, DOP1A, GCNT2, SRXN1, BUB3, STAM, DLG5, GNAI3, WDR37, CDKAL1, POLR1D, TP53, WASF2, XRCC2, ELOA, HS3ST1, VASP, MOV10, GOT1, PLAT, SMOC1, DNAJC12

Column: 41598_2020_77777_MOESM1_ESM.xlsx-Supplementary_Table_3-Unnamed_562
Caption: The 20**1**  Supplementary tables
Genes (33): SMOC1, FGF13, XRCC2, PES1, NCSTN, DBT, NFYC, F2RL1, SLC25A28, NLGN2, DTL, RRM2, CDCA2, GOT1, CYBB, RIPK2, ABI1, TGFB1, CHEK1, PPP1R8, DLG4, ABCD3, TLE3, TMEM97, BCL2L2, HS3ST1, TP53, TYMS, ATP6V1E1, SCP2, PSENEN, KIF5C, NUMA1

Column: 41598_2020_77777_MOESM1_ESM.xlsx-Supplementary_Table_3-Unnamed_563
Caption: The 20**1**  Supplementary tables
Genes (28): CDCA2, RER1, IGFBP2, TGFB1, SERBP1, CYBB, DLG5, LCAT, NCOA7, SLC25A28, NUMA1, TMEM97, GNAI3, PLAT, F2RL1, B4GALT2, TYMS, BCL2L2, TSPO, ARHGDIG, KCNIP2, L1CAM, ABCB9, ABCD3, GABBR1, RIPK2, STEAP3, SGMS1

Column: 41598_2020_77777_MOESM1_ESM.xlsx-Supplementary_Table_3-Unnamed_564
Caption: The 20**1**  Supplementary tables
Genes (43): AKR1A1, PLAT, F2RL1, SLC25A28, TAF12, GABBR1, WASF2, BCL10, KCNIP2, H2AX, DTNB, CYCS, XRCC2, TGFB1, SMC4, RIPK2, SERTAD3, HS3ST1, RAD54L, DBT, TP53, HEY1, DLG4, DST, TUBGCP2, ATRX, PTPN6, ABI1, SMOC1, NUMA1, HR, NLGN2, DOP1A, PPP1R8, CLP1, CHI3L1, AKT2, NDUFB8, VASP, CAPZB, MTF2, B4GALT2, CHEK1

Column: 41598_2020_77777_MOESM1_ESM.xlsx-Supplementary_Table_3-Unnamed_565
Caption: The 20**1**  Supplementary tables
Genes (38): MTF2, TSPO, ATP6V1H, FGF13, SLC25A28, GNAI3, SCP2, L1CAM, PCNA, DTL, VASP, ARHGDIG, MDK, MRTO4, WDR37, PTTG1, CDCA2, BCL2L2, HK2, ETHE1, CDC6, TLE3, ATP6V0A1, GOT1, LCAT, PEF1, CYBB, ELOA, AURKA, ITPK1, DLG5, DOP1A, PES1, SERTAD3, ATRX, HR, NUMA1, HDAC1

Column: 41598_2020_77777_MOESM1_ESM.xlsx-Supplementary_Table_3-Unnamed_566
Caption: The 20**1**  Supplementary tables
Genes (38): CAPZB, GNAI3, ETHE1, NCOA7, YWHAB, CDKAL1, CHEK1, VASP, NUMA1, L1CAM, HDAC1, PES1, DTL, TMEM97, POLQ, HR, DLG4, DBT, RBP1, RICTOR, PLAT, TLX1, MTF2, PPP1R8, COL3A1, B4GALT2, PCLAF, FGF13, ABCD3, PTPN6, KIF3C, TYRO3, NOTCH2, HMMR, DOCK9, ABI1, CYCS, CDCA2

Column: 41598_2020_77777_MOESM1_ESM.xlsx-Supplementary_Table_3-Unnamed_567
Caption: The 20**1**  Supplementary tables
Genes (38): PES1, GCNT2, POLQ, KIF3C, HK2, NCOA7, ITPK1, VASP, B4GALT2, PEF1, SF3A3, ATP6V0A1, HS3ST1, RER1, GNAI3, KCNIP2, CDKAL1, CYCS, CCNB2, NOTCH2, TSPO, DLG5, PCNA, DBT, L1CAM, SRXN1, NUMA1, NDUFB8, IGFBP2, HDAC1, UROS, STAM, NEGR1, MRTO4, HDAC5, SPRY4, TYMS, PCLAF

Column: 41598_2020_77777_MOESM1_ESM.xlsx-Supplementary_Table_3-Unnamed_568
Caption: The 20**1**  Supplementary tables
Genes (28): ELOA, ARHGDIG, AAAS, HDAC1, SERTAD3, DLG4, HDAC5, CYCS, CDCA2, NCSTN, VASP, HR, STAM, TP53, RAD54L, BUB3, CCR1, MRTO4, PLAT, TYMS, RIT1, NCOA7, NLGN2, AURKB, EPB41, RICTOR, NUMA1, SMOC1

Column: 41598_2020_77777_MOESM1_ESM.xlsx-Supplementary_Table_3-Unnamed_569
Caption: The 20**1**  Supplementary tables
Genes (33): DLG4, SGMS1, HR, WDR37, KIF3C, HMMR, ELOA, RAD54L, NCSTN, ABCB9, AAAS, CDKAL1, KCNIP2, TMEM97, NUMA1, ITPK1, MRTO4, SLC25A28, PEF1, RABEP1, PLAT, DOP1A, PES1, BUB3, ATP6V1E1, SRXN1, BCL2L2, DLG5, ATRX, ATP6V1H, DTNB, ABCD3, HS3ST1

Column: 41598_2020_77777_MOESM1_ESM.xlsx-Supplementary_Table_3-Unnamed_570
Caption: The 20**1**  Supplementary tables
Genes (33): CDCA2, DLG4, ABCB9, ATP6V1H, SPRY4, WASF2, NDUFB8, KCNIP2, BUB3, TP53, SF3A3, ID4, SGMS1, DLG5, TGFB1, PTTG1, LCAT, UBE2I, TYMS, RER1, ABI1, L1CAM, DST, RBL1, PSMB2, NEGR1, NLGN2, HK2, PCLAF, STAM, ABCD3, B4GALT2, TUBGCP2

Column: 41598_2020_77777_MOESM1_ESM.xlsx-Supplementary_Table_3-Unnamed_571
Caption: The 20**1**  Supplementary tables
Genes (38): ATP6V1E1, ABI1, MRTO4, UROS, TSPO, TYMS, YWHAB, KIF5C, HYCC2, BMP2, CDCA2, ELOA, RER1, DBT, DLG4, NEGR1, ITPK1, CYCS, GCNT2, F2RL1, STAM, TMEM97, PPP1R8, ETHE1, GNAI3, SERTAD3, RAD54L, B4GALT2, AURKA, POLQ, HDAC1, NCOA7, IDI1, PTPN6, ATRX, SPRY4, IGFBP2, PCLAF

Column: 41598_2020_77777_MOESM1_ESM.xlsx-Supplementary_Table_3-Unnamed_572
Caption: The 20**1**  Supplementary tables
Genes (38): POLQ, DBT, UROS, NEGR1, BCL2L2, SERTAD3, GOT1, DLG5, KIF18A, EPB41, RBL1, PCLAF, NCOA7, SMOC1, PSMB2, CCR1, WDR37, PPP1R8, GNAI3, NUMA1, MOV10, TMEM97, FGF13, TYMS, ELOA, ABCD3, SGMS1, LCAT, AAAS, RAD54L, NOTCH2, CDCA2, DOCK9, FSTL1, F2RL1, GABBR1, CDKAL1, B4GALT2

Column: 41598_2020_77777_MOESM1_ESM.xlsx-Supplementary_Table_3-Unnamed_573
Caption: The 20**1**  Supplementary tables
Genes (48): TGFB1, MAPK9, RAD54L, BUB3, DAP, FGF13, PSMB2, SRXN1, CCNB2, STEAP3, VASP, DNAJC12, TMEM97, HK2, GABBR1, SHC3, WDR37, LCAT, CYCS, RICTOR, ITPK1, NUMA1, ATRX, TP53, AURKA, ATP6V1E1, RRM2, PLAT, KIF3C, CDCA2, RBL1, SERTAD3, SMOC1, RER1, MRTO4, HR, SCP2, RIT1, ATP6V1H, ELOA, ID4, TUBGCP2, CCR1, DBT, GOT1, TLE3, F2RL1, NDUFB8

Column: 41598_2020_77777_MOESM1_ESM.xlsx-Supplementary_Table_3-Unnamed_574
Caption: The 20**1**  Supplementary tables
Genes (38): ELOA, ID4, NEGR1, MDK, AKR1A1, DBT, MOV10, ATP6V1H, EVI5, SRXN1, RICTOR, TP53, BCL2L2, NUMA1, SF3A3, GUCY1A1, CAPZB, HDAC1, KCNIP2, ATP6V1E1, HR, EPB41, KIF5C, SNAP91, RAD54L, DLG5, AAAS, ITPK1, B4GALT2, SGMS1, TMEM97, GOT1, SHC3, DLG4, NDUFB8, ABCD3, HMMR, UROS

Column: 41598_2020_77777_MOESM1_ESM.xlsx-Supplementary_Table_3-Unnamed_575
Caption: The 20**1**  Supplementary tables
Genes (43): LCAT, EVI5, TMEM97, PSMB2, L1CAM, GABBR1, FSTL1, SRXN1, BUB3, H2AX, TYMS, SHC3, NUMA1, XRCC2, ID4, DTNB, ABCD3, MRTO4, GCNT2, SGMS1, KIF5C, CDKAL1, ABCB9, E2F7, ITPK1, PPP1R8, ATRX, HKDC1, VASP, NLGN2, MDK, FGF13, HK2, UROS, IDI1, STAM, HDAC1, CYCS, SERTAD3, TYRO3, TP53, CCR1, CDC25C
